Paper: PMC6323673
Gene lists read by software from the paper's tables and supplementary files (Rummagene). Names were converted to human gene symbols, whatever the organism studied; row order is not kept.

Column: 12864_2018_5411_MOESM5_ESM.xls-CpG-Unnamed_1
Caption: (miRNAs w/seed GGAAGGG) in CpG DNA-stimulated cells had the highest consistency score and regulated **5**  TNF and IRF7 Upstream regulated genes by CpG and poly(I:C), respectively (XLS 35 kb)
Genes (40): ABCA1, AGER, APLN, BDKRB1, COL2A1, CPT1B, CXCL2, CYP1A1, CYP1B1, CYP27B1, DDIT3, EHF, FOXF1, GBP1, GCLM, HDAC9, HK2, HMOX1, ID1, ID3, IL18BP, ITGA10, MAFF, MAP3K14, MST1R, NEFH, NR4A1, PDE4B, PDE7B, PLAU, PLAUR, RRAD, SIRT3, SLC2A4, SORBS1, SREBF1, THY1, TNFRSF4, TXNRD1, ZFP36

Column: 12864_2018_5411_MOESM5_ESM.xls-pIC-Unnamed_1
Caption: (miRNAs w/seed GGAAGGG) in CpG DNA-stimulated cells had the highest consistency score and regulated **5**  TNF and IRF7 Upstream regulated genes by CpG and poly(I:C), respectively (XLS 35 kb)
Genes (57): ADAR, CASP4, CCL5, CD40, CMPK2, CXCL10, DAXX, DHX58, GBP1, HERC5, IFI35, IFI44, IFI44L, IFI6, IFIH1, IFIT1, IFIT2, IFIT3, IFITM1, IL15RA, IRF1, IRF7, IRF9, ISG15, ISG20, MX1, MX2, NAMPT, NMI, OAS1, OAS2, PARP12, PARP14, PSMB8, PSMB9, PSME1, PSME2, RIGI, RIPK2, RSAD2, RTP4, SOCS1, STAT1, STAT2, TAP1, TAP2, TDRD7, TNFSF10, TREX1, TRIM21, TRIM5, UBA7, UBE2L6, USP18, XAF1, ZBP1, ZC3HAV1

Column: 12864_2018_Article_5411.nxml--Gene
Caption: one-way ANOVA analysis revealed differences between the 2 test groups. 2245 genes out of 1**3**  Ranking of the top 10 upregulated and downregulated differentially expressed genes in the poly(I:C) dataset. Ranking based on fold changeATNFSF10IFIT2RSAD2IFI44LOAS1aIFI44ISG15MX1MX2OAS2BCYP1A1EXOC3L2USH1GCYP26B1SMIM17DAAM2TMEM52CYP1B1WASF3ATOH8
Genes (20): ATOH8, CYP1A1, CYP1B1, CYP26B1, DAAM2, EXOC3L2, IFI44, IFI44L, IFIT2, ISG15, MX1, MX2, OAS1, OAS2, RSAD2, SMIM17, TMEM52, TNFSF10, USH1G, WASF3
